Paper: PMC9382870
Source: Rummagene, which extracts columns of genes from supplementary tables. Genes are given as human symbols even where the study used another organism, and not in the table's order.

Column: IID3-10-e681.nxml--Description
Genes (11): CD19, CD38, CD68, CD8A, CD8B, CTLA4, FCGR3A, IL10, MS4A4A, STIM1, VSIG4

Column: IID3-10-e681.nxml--Unnamed_5
Genes (9): CD19, CD38, CD68, CD8B, CTLA4, FCGR3A, IL10, MS4A4A, VSIG4
